Paper: PMC7294786
Source: Rummagene, which extracts columns of genes from supplementary tables. Genes are given as human symbols even where the study used another organism, and not in the table's order.

Column: ACEL-19-e13159-s002.xlsx-Table_S7-Supplemental_Table_S7_Primer_sequences_used_for_QPCR
Caption: are known were differentially expressed after adjusting for multiple hypothesis testing (Figure 5b, Table **S1**)  Table S1‐S7  Click here for additional data file
Genes (14): HAUS8, GNB3, GADD45A, DUSP18, ANKRD1, SORL1, MYH7, NDRG4, MCM5, RPS18, FANCI, ACTA1, ANKRD23, NPPB
